Paper: PMC13512311
Gene lists read by software from the paper's tables and supplementary files (Rummagene). Names were converted to human gene symbols, whatever the organism studied; row order is not kept.

Column: v1.xml-Table_3-Group
Genes (5): BAG6, C6orf47, CLIC1, GPANK1, PRB3
